Paper: PMC13379255
Source: Rummagene, which extracts columns of genes from supplementary tables. Genes are given as human symbols even where the study used another organism, and not in the table's order.

Column: v1.xml-TABLE_2-Protein_name; ADVS-9999-e76687-s001.docx-4-HiBiT-TDP; ADVS-9999-e76687-s001.docx-5-HiBiT-TDP; ADVS-9999-e76687-s001.docx-8-vhhGFP-TDP; ADVS-9999-e76687-s001.docx-9-vhhGFP-TDP; and 11 more
Genes (9): EID1 FBXL12 FBXL15 FCGR3B GABARAP LY6D PRR20A SPOP UBE2B

Column: ADVS-9999-e76687-s001.docx-6-HiBiT-TDP; ADVS-9999-e76687-s001.docx-10-vhhGFP-TDP; ADVS-13-e76687-s001.docx-6-HiBiT-TDP; ADVS-13-e76687-s001.docx-10-vhhGFP-TDP
Genes (7): EID1 FCGR3B GABARAP LY6D PRR20A SPOP UBE2B

Column: ADVS-9999-e76687-s001.docx-7-HiBiT-TDP; ADVS-13-e76687-s001.docx-7-HiBiT-TDP
Genes (5): EID1 FCGR3B GABARAP LY6D SPOP

Column: ADVS-9999-e76687-s001.docx-11-vhhGFP-TDP; ADVS-13-e76687-s001.docx-11-vhhGFP-TDP
Genes (6): EID1 FCGR3B GABARAP LY6D PRR20A SPOP
